Source: Rummagene, which extracts columns of genes from supplementary tables. Genes are given as human symbols even where the study used another organism, and not in the table's order.

Genes (537): YY1, CCND2, FNBP1, FOXA1, RBM14, HOXD11, SYCP1, NTRK1, GOLGA5, AR, EPOR, MLLT1, ITK, PARP3, JAK2, EIF3K, PAX5, SSH2, SRC, NACC2, SRSF3, AGPAT5, LRIG3, HMGA1, SLC26A6, PCSK7, MLLT6, POU5F1, DDX6, ETV1, CREB3L2, BRD4, CCND1, CDH11, ARNT, NUP214, NUP98, MPL, HMGA2, CDK4, BAIAP2L1, SLC22A1, NCOA1, ACKR3, TBCEL, GNA11, PAFAH1B2, EP300, FOXO1, LTK, HOOK3, CXCR4, RPN1, BCL11A, IGF2BP3, SUZ12, CHIC2, SEC31A, MAST1, CSF3R, ARFIP1, POU2AF1, CREB1, STAT3, NKAIN2, HERPUD1, MAML3, ACSL3, RAP1GDS1, MLLT10, IL2, NSD2, TNFSF11, TPR, FBXL18, PDE8B, MNX1, MAML2, MUC1, SH3GL1, KLK2, TAL2, EBF1, REL, RANBP17, FN1, OLIG2, TECTA, PML, PDGFRB, MYH11, RPL5, IKZF1, CLP1, PICALM, PLA2R1, SVOPL, MST1R, MYCN, RNF213, HOXC11, FHDC1, ETV6, PKD1L1, HOXD13, KIF5B, CD74, KIT, FLT3, SSX1, RMI2, CEP43, TLX1, HCK, OFD1, CD274, TFPT, CREBBP, LPP, CHN1, TAL1, MIA2, ACSL6, GLI1, TFRC, SEC16A, ELN, MYC, TCF12, CDX2, IL21R, MYB, PCM1, PAX3, ANK3, ELF4, SDC4, STIL, MCL1, ETV4, PTPN11, VAV1, SEPTIN9, KRAS, PIK3CD, PRCC, HRAS, LCK, NRAS, PTBP3, THADA, VTI1A, FERMT2, PDCD1LG2, BCL3, FOXO4, VCL, FIP1L1, GABBR2, CSF1, DDX5, ABL2, MN1, GNAI1, RET, SLC1A2, RARA, IDH1, CNBP, NPM1, FGR, HLF, ZC3H7B, BCL9, NCOA2, RALGDS, WDCP, YWHAE, SYK, CCND3, RPL22, LCP1, ERC1, NOTCH2, RAD51B, INTS4, IL3, TYK2, AXL, NDRG1, GOPC, NUTM2A, NFIA, FYN, KIAA1549, ZNF700, AFDN, SRMS, ETS1, CIC, BCL10, SEPTIN8, ARHGEF12, ERBB3, MALT1, PAX7, TEC, ERO1A, CBL, SETBP1, EIF3E, FUS, SFPQ, HAS2, PSIP1, KLC1, EHF, GMPS, CREB3L1, TET2, KNL1, NR4A3, ESR1, MLLT3, RHOH, CUTA, CBLB, LGR5, FCHSD1, BCL7A, PPP1CB, DNAJB1, RAF1, TERT, CRTC1, BRAF, ELK4, SSBP2, ATIC, TMCC1, RNF130, RBMS1, FLT1, FAM131B, PRRX1, BTK, HEY1, IL7R, PTK7, SPECC1L, BCL6, HIP1, H4C9, AKAP9, MTOR, BIRC3, ASPSCR1, SQSTM1, TMPRSS2, PLAG1, CARD11, DDIT3, USH1G, TG, NT5C2, MED12, MSI2, CCNE1, EPHA2, PLXND1, XPO1, PDGFRA, MDM2, MITF, SRGAP3, RRP15, MYD88, DHFR, GAB2, SND1, AKT1, TBL1XR1, PDGFB, ERBB2, LYL1, IRF4, BCL11B, ATF1, BCOR, QKI, TNFRSF17, POR, TCF3, MET, ALDH2, SPECC1, AFF1, PIK3R1, HOXC13, TOP1, FLT4, LIFR, LASP1, FEV, NSD1, PRKACA, SS18, MCPH1, LMO2, UACA, TCF7L2, FGFR3, SLC45A3, FLI1, SP3, MLLT11, ARHGAP26, MACF1, NTN1, SNX29, DDX10, PER1, AFF4, TEK, TCEA1, TNFRSF11A, TPM3, CSF1R, ROS1, MBTD1, TADA2A, FGFR4, NUMA1, HOXA3, YES1, TRIP11, EZH2, ACTB, SLC34A2, JAK1, SUSD1, ITPR2, DDB2, NFATC2, MRTFA, TAF3, GPBP1L1, CLRN3, TACC1, NFKB2, RUNX1, YAP1, TET1, TRIM24, SMO, PPARG, FGFR1, ABL1, CBFA2T3, RBPMS, TSHR, BRD3, NFATC1, MEAF6, NTRK2, YPEL5, PDGFA, OMD, PACS1, FSTL3, CRTC3, KDSR, TFG, FKBP1A, EGFR, PHF1, GAS7, NOTCH1, ELL, LMO1, PBX1, MYCL, ETV5, USP6, CANT1, RUNX2, PPFIBP1, NTRK3, DEK, TACC2, ATG5, CDK6, GNRHR, CCNY, NIN, ZBTB16, EPS15, IDH2, HOXA13, KITLG, NAB2, CCNB1IP1, EML4, CYP39A1, ERG, RBM15, ZMYM2, SOX2, AGTRAP, MLF1, LYN, MTCP1, CARS1, RGS22, RANBP2, CCDC6, WIF1, COX6C, ALK, CBLC, AKT2, BTG1, SET, ATP8B2, ZNF703, TRIM27, MAST2, BCL2, TTL, TP63, CDX1, SEPTIN5, PRDM16, AFF3, NSD3, ACBD6, MKRN1, CIITA, BCR, NKX2-1, EPC1, FHIT, CNTRL, NUP107, STAT5B, CTNNB1, KTN1, FGFR2, TRIM33, HOXA11, PRKCE, GTF2IRD1, PIK3CA, NFIB, PTK6, TRAF1, MAF, WT1, GNAS, PATZ1, KAT6A, KDM5A, RNF216, AGK, PTCH1, TLX3, WWTR1, JAZF1, MECOM, TAF15, ZNF444, RSPO2, PARP2, PIM1, KDR, CHCHD7, CAMTA1, FCRL4, ZNF521, IRF2BP2, GRHL2, JPT1, FOXP1, JUN, DAZL, FOXO3, RABEP1, PARP1, EWSR1, UBE2L3, MAP2K2, GMDS, SEPTIN6, TFE3, MAFB, HOXA9, RSPO3, TCL1A, KAT6B, ABI1, FBXO38, ACLY, PTPRK, STAT6, NCKIPSD, MAP2K1, NFIX, GEMIN2, ZNF384, AP3B1, FKBP15, BBS9, LHFPL6, NUTM1, ATG4C, ERBB4, PRKAR2A, CYP17A1, GPHN, CHRM1, CBFB, TFEB, ESRP1, JAK3, MBOAT2, ARAF, IL6R, STRN, SS18L1, SMARCA5, FAM114A2, CLTC, MAP4K5, AKAP13, RUNX1T1, TACC3, DUSP22
Column: 12864_2016_3161_MOESM3_ESM.docx-2-Gene_Symbol

Paper: PMC5072325
